Paper: PMC12181778
Source: Rummagene, which extracts columns of genes from supplementary tables. Genes are given as human symbols even where the study used another organism, and not in the table's order.

Column: main.nxml-Table_1-Gene
Genes (6): BRD8 CXCR4 DBF4B POLB SPTAN1 TPM1

Column: mmc5.xlsx-Sheet1-Unnamed_1
Genes (1746): AAK1 AAMDC AAR2 ABCB8 ABCC5 ABHD11 ACACA ACAD10 ACADM ACAT1 ACAT2 ACBD4 ACIN1 ACOT11 ACOT8 ACOT9 ACOXL ACP1 ACP2 ACSS1 ACTA2 ACTB ACTMAP ACTR6 ACYP2 ADAM22 ADHFE1 ADI1 ADISSP ADM ADPRM ADSL AFAP1L2 AFDN AFMID AGAP2 AGAP3 AGTRAP AHCYL2 AHI1 AIG1 AIMP2 AK2 AKAP17A AKIP1 AKNA AKR1B1 AKT1S1 ALAS1 ALDOA ALG9 ALKBH3 AMIGO2 ANAPC10 ANAPC11 ANAPC15 ANAPC5 ANKHD1 ANKMY1 ANKRD11 ANKS1B ANO6 AP1B1 AP1M2 AP4B1 AP4S1 APBB1IP APBB2 APBB3 APH1A APLP2 APOC1 APOC2 APOD APOL1 APOO APP APRT APTX ARAP1 ARFIP1 ARHGAP26 ARHGEF1 ARHGEF28 ARHGEF4 ARL1 ARL6IP4 ARL6IP5 ARMC10 ARMH3 ARNT ARPC4 ARRB2 ARSJ ASB8 ASCC1 ASH2L ASL ASNSD1 ASPH ASTN2 ATF4 ATF7 ATG10 ATG16L2 ATG5 ATOSA ATOX1 ATP2A3 ATP2C1 ATP5F1C ATP5F1D ATP5MJ ATP5MK ATP5PD ATP5PF ATP6AP2 ATP6V0C ATP6V0E1 ATP6V1C2 ATP6V1D ATP9B ATPAF2 ATRAID ATXN2 ATXN2L AURKA AURKB AXIN1 AZI2 B2M BABAM1 BACC1 BAIAP2 BAIAP3 BAX BBIP1 BCAR1 BCAS3 BCL11A BCL2L12 BCLAF1 BCOR BET1L BEX3 BICDL1 BIRC5 BLOC1S6 BLVRB BNIP1 BPNT1 BRD4 BRD8 BRD9 BRF1 BRIP1 BRMS1 BSDC1 BTN3A1 BUD23 BUD31 BZW2 C12orf57 C12orf75 C12orf76 C19orf12 C19orf25 C1QC C1orf159 C1orf50 C21orf58 C2CD3 C2orf68 C3orf18 C4orf36 C9orf85 CABIN1 CACNA1C CACYBP CADM1 CALD1 CALM3 CAMLG CAMTA2 CAP1 CAPZB CARD8 CARHSP1 CARM1 CARS1 CASP1 CAST CBLL1 CBR4 CBX1 CBX5 CC2D1A CC2D2A CCDC106 CCDC32 CCDC40 CCDC57 CCDC66 CCDC91 CCDC92 CCL14 CCNB1IP1 CCNC CCNG2 CCNH CCNYL1 CCPG1 CCR2 CCS CCT6A CCT7 CD151 CD164 CD200 CD320 CD34 CD37 CD48 CD58 CD74 CD86 CDC25B CDCA3 CDH13 CDH16 CDH23 CDH6 CDK11A CDK16 CDKN1A CDKN2AIP CENPM CENPP CENPW CEP20 CEP295 CEP57 CEP57L1 CEP78 CEP83 CEP95 CFAP251 CFAP36 CFAP68 CFI CGGBP1 CHCHD5 CHD1L CHEK2 CHID1 CHLSN CHN2 CHP1 CHRNB1 CHST9 CHTF8 CHTOP CIAO3 CIART CIMAP1B CIRBP CIZ1 CKLF CKMT1B CLASRP CLDN11 CLEC16A CLIP4 CLK1 CLK2 CLK3 CLK4 CLMB CLN3 CLN6 CLPTM1 CLTA CLTCL1 CMC2 CMPK2 CMTM7 CNIH1 CNKSR1 CNOT9 COA1 COA6 COA8 COBLL1 COG4 COG5 COL1A1 COL1A2 COL3A1 COL6A3 COMMD2 COMMD4 COMMD5 COPE COPRS COPS5 COPS7A COQ4 COQ6 CORO1B COX17 COX20 COX4I1 COX5A COX7A2 CPEB2 CPNE1 CPSF4 CPT1B CRADD CRAT CREM CRK CRTC3 CRYZL1 CSDE1 CSF1 CSNK1A1 CSNK1D CSNK1G3 CST3 CSTF3 CTBP1 CTBS CTDNEP1 CTDSPL CTHRC1 CTNNB1 CTSH CTTN CUX1 CXADR CXCR4 CYBC1 CYP2R1 DAD1 DALRD3 DBF4B DBI DBN1 DBNDD2 DCAF6 DCAF8 DCLK2 DCTN1 DCTN6 DDIT3 DDX11 DDX19B DDX41 DDX5 DDX54 DEDD2 DENND3 DERA DFFA DGLUCY DGUOK DHRS12 DHX32 DIDO1 DIPK1B DIS3L2 DIXDC1 DLGAP1 DLGAP5 DMKN DNAAF4 DNAJC19 DNAJC7 DNM2 DNPEP DOCK7 DOK3 DONSON DPH3 DPM1 DPM2 DRC10 DTNA DTNBP1 DTX2 DTX3 DYNC1I2 DYNLL1 DYNLRB1 ECE1 ECHDC1 ECHDC2 ECI2 ECSIT EDEM2 EEF1AKMT3 EEF1D EEF2KMT EEIG2 EFR3B EGFL7 EGLN2 EHBP1 EHBP1L1 EIF1AD EIF2AK4 EIF2B5 EIF2S2 EIF3E EIF4B EIF4G1 EIF5A ELF3 ELMOD3 ELN ELP2 EMC6 EMP2 EMSY ENDOV ENO3 ENOSF1 ENPP2 ENSA ENTPD6 ENTR1 ENY2 EOLA1 EOLA2 EPHX2 EPN1 EPSTI1 ERAP1 ERBB2 ERCC1 ERCC8 ERG ERGIC3 ERH ERICH1 ERP29 ESAM ESCO2 ESS2 ESYT1 ETHE1 EVC EVL EXD3 EXOC3 EXOC6B EZH2 FAAP20 FABP5 FADS1 FAHD2A FAHD2B FAIM FAM131A FAM193A FAM204A FAM219B FAM221A FAM24B FAM3A FAM86B1 FAM89B FANCL FASTKD1 FBH1 FBXL8 FBXO10 FBXO22 FBXO3 FBXO44 FBXO7 FDFT1 FDXR FGGY FHIP1B FHL2 FIBP FILIP1 FKBP11 FKBP4 FKBP5 FLNA FLT3LG FLYWCH1 FMR1 FN1 FNDC3A FOSL2 FOXJ2 FOXP2 FRG1 FRMD8 FTCDNL1 FTSJ1 FUOM FXN FXYD5 FXYD6 G3BP2 GAK GALK2 GALNS GAPDH GAS6 GATA3 GATAD2A GATB GATD3 GBP2 GCAT GCDH GCOM1 GDI2 GEM GEMIN6 GFUS GHDC GINS3 GIT2 GK GKAP1 GLG1 GLRX3 GLS GLT8D1 GLTP GLYCTK GMFB GMFG GNAO1 GNAS GNPDA1 GNPTG GOLGA7 GOSR2 GPATCH2L GPBP1 GPHRA GPNMB GRAMD1A GRIPAP1 GRN GRSF1 GSK3B GSN GSTK1 GSTO1 GTF2A2 GTF2IRD1 GTF2IRD2 H2BC18 H3-3A HAGHL HAUS2 HAUS7 HAX1 HCFC1 HCFC1R1 HDAC10 HDAC11 HDAC5 HDAC7 HDAC8 HDAC9 HDDC3 HEXB HEXD HGF HGSNAT HHEX HIBCH HIF1A HINT1 HIRIP3 HM13 HMGA1 HMGB1 HMGCL HNRNPA1 HNRNPA2B1 HNRNPAB HNRNPC HNRNPD HNRNPF HNRNPK HNRNPL HNRNPM HOMER3 HOXB8 HPCAL1 HPS5 HS1BP3 HSBP1L1 HSCB HSD17B10 HSF2 HSP90AA1 HSPB1 HSPD1 HYKK ICAM2 ICMT IFFO1 IFI44 IFI6 IFRD1 IFT25 IFT43 IFTAP IGFBP3 IGFLR1 IK IKBKB IKBKG IL15RA IL17RC IL18BP IL1R1 IL1RAP IL32 ILF3 IMMP1L IMMT IMPA1 INF2 ING3 ING4 INO80C INO80E INPP5J INTS11 INTS12 INTS14 INVS IP6K2 IQCH IRAK1 IRF2 IRF7 IRF9 IST1 ITGA6 ITGB4 ITPRID2 IVNS1ABP JOSD2 JUP KALRN KANK3 KANSL2 KANSL3 KCNC4 KCTD10 KCTD20 KDELR2 KDM2B KDM3A KDM4B KHK KIAA1217 KIAA2013 KIF13A KIF27 KIF3C KIF9 KIFC2 KIFC3 KLC1 KLHL27 KLHL42 KLHL5 KPNA5 KRT18 KXD1 KYAT3 L3HYPDH L3MBTL2 L3MBTL4 LACTB LAMA3 LAMP2 LARGE2 LARP1B LARS1 LCMT1 LDAF1 LDHA LEKR1 LETMD1 LGALS3BP LIMA1 LIMD2 LIMS1 LLGL2 LONRF1 LPCAT3 LRP2BP LRR1 LRRC1 LRRC23 LRRC32 LRRC46 LRRFIP1 LSM5 LTA4H LTAP1 LTBP1 LTBP4 LUC7L LY6E LY75 LY9 LYRM1 MACROH2A1 MAD2L2 MADD MAF MAFK MAGED2 MANBAL MAP2K7 MAP3K4 MAP3K6 MAP4 MAP4K1 MAP7D1 MAPDA MAPK11 MAPK8 MAPK9 MAPKAPK2 MARK3 MASTL MAT2A MATCAP2 MATR3 MBD1 MBD3 MBIP MBLAC2 MBOAT7 MBP MCAM MCAT MCCC2 MCF2L MCMDC2 MCRIP1 MDH1 MDK MEAF6 MECOM MED12 MED20 MEGF8 MEIS1 MELK MELTF METTL15 METTL21A METTL23 METTL26 METTL9 MFAP2 MFF MFSD11 MFSD12 MGRN1 MGST2 MIA2 MICAL3 MICALL2 MID1 MIF4GD MINDY1 MINDY2 MITD1 MIX23 MKNK1 MKNK2 MLH3 MLLT6 MLST8 MLXIP MMS19 MOB3C MOB4 MOCS2 MOK MORF4L1 MORF4L2 MORN1 MOSPD1 MOSPD3 MPDU1 MPHOSPH6 MPI MPND MPPE1 MPPED2 MPST MPV17 MR1 MRC2 MRM2 MRNIP MROH1 MRPL10 MRPL21 MRPL24 MRPL33 MRPL4 MRPL43 MRPL48 MRPL52 MRPL55 MRPS14 MRPS16 MRPS18A MRPS25 MRPS28 MRPS7 MRS2 MT2A MTFP1 MTFR1L MTIF2 MTIF3 MTMR14 MTMR2 MTMR3 MTMR8 MTRFR MUC20 MUTYH MXD3 MXD4 MXRA7 MXRA8 MYEF2 MYL6 MYL6B MYO9B N4BP2L1 NAA15 NAA60 NACA NADK NADK2 NAP1L1 NAP1L4 NAPRT NARF NASP NAT9 NBPF10 NCAM1 NCAPG2 NCAPH2 NCBP2 NCDN NCOR2 NDRG2 NDUFA13 NDUFA3 NDUFAF5 NDUFAF6 NDUFB1 NDUFB10 NDUFB2 NDUFB5 NDUFS2 NECTIN2 NEDD9 NEMF NENF NEO1 NEU3 NFATC3 NFATC4 NFIX NFKB1 NHEJ1 NHERF2 NIBAN3 NIN NISCH NKAPD1 NKG7 NKIRAS2 NLRP1 NME1 NME2 NME6 NMRAL1 NMRK1 NOC4L NOL6 NONO NOP16 NOP58 NPC2 NPEPPS NPIPB4 NPIPB5 NPIPB6 NPRL2 NPRL3 NR1H3 NR1I3 NR2F2 NREP NRP1 NRSN2 NSD2 NSMAF NSMCE1 NSMCE4A NSUN5 NT5C NT5C3A NTAN1 NTMT1 NTPCR NUBP2 NUCB2 NUDT16 NUDT16L1 NUDT5 NUDT7 NUMA1 NUMB NUP43 NUP98 OAS3 OAZ1 OGA OGDH OGG1 OLFM1 OPA1 ORC5 ORMDL1 ORMDL2 OS9 OSBPL3 OSBPL9 OTUD4 OTUD5 OXSM P2RX5 P2RY6 P4HA1 P4HA2 PABIR2 PABPC4 PACS2 PACSIN2 PAIP1 PALM2AKAP2 PAM PAPOLA PARD3 PARP10 PARP11 PARVG PATJ PAX8 PBK PBRM1 PBX1 PBX3 PCBP2 PCGF2 PCID2 PCK2 PCM1 PCMT1 PCMTD2 PCNP PCNT PCNX2 PCNX4 PCSK7 PCYT2 PDCD10 PDCD2 PDCD6 PDCD6IP PDE4DIP PDE7A PDE9A PDHB PDPN PEA15 PECR PELP1 PEMT PEX16 PFDN5 PFKM PGAP2 PGF PGLS PHACTR1 PHC2 PHC3 PHETA1 PHF10 PHF23 PHF6 PHKA2 PHKG2 PHLDB2 PHYKPL PIGO PIGP PIGQ PIGT PIK3C3 PILRB PIP5K1A PIP5K1C PITPNC1 PKIG PKM PLA2G15 PLA2G6 PLCB3 PLCE1 PLEC PLEKHA5 PLEKHB2 PLGLB2 PMAIP1 PML PMS1 PMS2 PNPO POFUT2 POLB POLD2 POLD4 POLL POLM POLR2E POLR2G POLR2J2 POLR2J3 POMGNT1 POPDC2 PPA2 PPAN PPARGC1A PPARGC1B PPCDC PPCS PPHLN1 PPIA PPIE PPIH PPIL2 PPIP5K1 PPM1B PPM1N PPP1CC PPP1R14A PPP1R8 PPP2R1A PPP2R1B PPP2R3C PPP2R5C PPP3CB PPP6R3 PQBP1 PRAF2 PRDM2 PRDX2 PRDX5 PRICKLE3 PRKAB1 PRKAR1A PRKG1 PRMT2 PRMT2IP PRMT7 PRPF38B PRR13 PRRC1 PRRC2B PRRX1 PRSS23 PRXL2B PSMA2 PSMA3 PSMA4 PSMB5 PSMD1 PSMD2 PSMD7 PSMD9 PSME1 PSME3IP1 PSMG1 PSMG3 PSMG4 PSPC1 PTCH2 PTGES2 PTGR1 PTHLH PTK2B PTMA PTOV1 PTPA PTRH2 PXN PYCARD R3HDM4 RAB11A RAB11FIP3 RAB34 RAB3IP RAB6A RAB7A RABEP2 RABEPK RACK1 RALGAPA1 RALGAPB RAMP2 RANBP1 RANBP3 RANGAP1 RANGRF RAP1B RAPGEF1 RASA1 RASA4 RASA4B RASSF1 RASSF7 RBBP5 RBCK1 RBIS RBL2 RBM23 RBM39 RBM4 RBM41 RBM43 RBM6 RBM8A RBP1 RBPMS RC3H2 RCBTB1 RCC1 RCOR3 RDH13 REPIN1 RERE RETREG3 RFC5 RFFL RFX5 RGL3 RGN RGS12 RHBDF1 RHBG RHOA RHOC RHOT1 RHOT2 RILPL1 RIPOR2 RNASE4 RNASEH2B RNASEK RNF10 RNF13 RNF14 RNF145 RNF146 RNF167 RNF213 RNF220 RNF41 RNF43 RNF44 RNF7 RNH1 RNLS ROMO1 RPA3 RPAIN RPGR RPGRIP1L RPL10 RPL17 RPL18A RPL21 RPL22L1 RPL23 RPL26 RPL28 RPL29 RPL31 RPL32 RPL34 RPL35 RPL37A RPL39L RPL8 RPLP0 RPN2 RPP14 RPP38 RPS10 RPS11 RPS14 RPS15 RPS15A RPS17 RPS2 RPS20 RPS24 RPS25 RPS27L RPS3 RPS5 RPS6KA1 RPS6KB2 RPS9 RRAGB RRN3 RSRC2 RSRP1 RSU1 RTN3 RTN4 RUBCN RUBCNL RUSF1 RUVBL1 S100A4 SAA2 SAE1 SAFB SAXO6 SBDS SBNO2 SCARB1 SCD5 SCIN SCPEP1 SCRN2 SCYL1 SDF4 SDHA SDHAF2 SDR39U1 SEC14L1 SEC16A SEC23A SEC24A SEC24C SEC24D SEC31A SEC61A2 SEC61B SEMA6C SERF1A SERF1B SERGEF SERINC3 SERPINH1 SESN1 SETD3 SETD4 SETMAR SETX SF1 SGCE SGK1 SGO1 SGSM2 SH2B1 SH2D3C SH3BGR SH3BGRL3 SH3BP1 SH3D19 SH3TC1 SH3YL1 SHF SHFL SHLD2 SHMT2 SIAH1 SIN3B SIPA1 SIRAL2 SIRT3 SIRT5 SIX5 SKA2 SLC10A3 SLC11A2 SLC16A3 SLC16A5 SLC20A2 SLC22A15 SLC25A23 SLC25A24 SLC25A25 SLC25A26 SLC25A3 SLC25A46 SLC26A6 SLC2A11 SLC2A6 SLC38A1 SLC39A1 SLC39A11 SLC39A13 SLC3A1 SLC43A3 SLC44A5 SLC49A3 SLC52A1 SLC52A2 SLC6A13 SLC9B2 SLF2 SMAD2 SMAD7 SMARCA2 SMARCA4 SMARCC2 SMARCD2 SMG9 SMIM12 SMIM7 SMN1 SMN2 SMOX SMUG1 SNAPC3 SNRNP35 SNRNP70 SNUPN SON SP100 SP140L SPAG16 SPATA33 SPATS2L SPG11 SPHK1 SPHK2 SPIB SPIDR SPIN2B SPON2 SPP1 SPTAN1 SQSTM1 SREBF1 SRI SRM SRP14 SRSF1 SRSF11 SRSF5 SRSF7 SS18 SSB SSBP2 SSBP3 SSH1 ST8SIA5 STAG3 STAP2 STARD10 STARD3 STARD3NL STAT6 STAU1 STK11 STK16 STK25 STK32C STMN1 STOML1 STRADA STRADB STRAP STX10 STX16 STYXL1 SUCLG2 SUGP1 SUGP2 SULT1A1 SULT1C2 SUMO1 SUOX SUPT20H SUPT3H SUPT4H1 SV2C SYNGR1 SYNGR2 SYNRG SYPL1 SYT17 SYVN1 SZRD1 SZT2 TAB2 TAF1C TAF1D TAF6 TAF8 TAMM41 TANGO2 TANK TARBP2 TASP1 TATDN3 TBC1D14 TBC1D15 TBC1D16 TBC1D25 TBCA TBCB TBL1XR1 TBXAS1 TCAIM TCEAL9 TCERG1 TCF3 TCF4 TCOF1 TCP1 TDRKH TEDC2 TEFM TEX261 TEX264 TEX9 TFDP1 TFEB TFG TFPI TGIF1 THADA THEM4 THOC3 THOC7 THTPA THUMPD2 THUMPD3 THYN1 TIAL1 TIMM10 TIMM17B TIMM23B TIMMDC1 TINAGL1 TIRAP TJP1 TK2 TLE2 TLE3 TLE6 TM7SF3 TMBIM4 TMBIM6 TMC6 TMED3 TMEM106C TMEM107 TMEM126B TMEM134 TMEM150A TMEM167A TMEM170A TMEM175 TMEM176B TMEM18 TMEM184B TMEM205 TMEM230 TMEM234 TMEM243 TMEM41B TMEM44 TMEM59 TMEM63A TMEM9 TMEM9B TMSB4X TMUB2 TMX2 TNFAIP8 TNFRSF12A TNIP1 TOMM5 TOP3B TP53I3 TPD52L1 TPD52L2 TPGS2 TPM1 TPM2 TPM3 TPP2 TPPP3 TPRA1 TPRKB TPT1 TRA2B TRADD TRAK1 TRAPPC13 TREX1 TREX2 TRIM14 TRIM24 TRIM41 TRIOBP TRMO TRMT10B TRMT44 TRMT9B TRPM2 TRRAP TSC22D1 TSEN2 TSFM TSLIG1 TSPAN17 TSPAN4 TSSC4 TTI2 TTLL5 TUBA1A TUBA1C TUBB6 TUBGCP2 TUBGCP5 TVP23A TWF1 TXN2 TXNDC12 TXNDC9 TXNL4A TYK2 TYSND1 U2AF1L4 UBA1 UBA52 UBALD1 UBAP2 UBAP2L UBB UBC UBE2D3 UBE2I UBE2J2 UBE2L3 UBE2L6 UBE2V1 UBE2V2 UBE2W UBE3C UBL5 UBL7 UBOX5 UBP1 UBR5 UBTF UCK1 UFM1 UGP2 UIMC1 UPB1 UPF3B UPP1 UQCC1 UQCC6 UQCR11 UQCRQ UROS USF1 USP33 USP35 USP36 USP37 USP4 USP45 USP48 UXS1 VASH1 VAV3 VEGFA VGLL4 VHL VKORC1 VNN2 VPS28 VPS33A VTI1B VWA2 VWA8 WAC WARS1 WDPCP WDR20 WDR41 WDR45 WDR74 WHRN WIPI2 WNK2 WNT2B WWOX XBP1 XKR6 XPNPEP1 XPNPEP3 XPO1 XYLT2 YAF2 YBEY YBX3 YIF1A YIF1B YIPF3 YJU2B YWHAZ YY1AP1 ZBP1 ZBTB17 ZBTB25 ZBTB35 ZC3H11A ZC3H14 ZC3H7A ZCCHC10 ZCCHC17 ZCCHC8 ZCCHC9 ZCWPW1 ZDHHC11 ZDHHC20 ZFAND2B ZFAND6 ZFC3H1 ZFP64 ZFP90 ZMYM3 ZMYM5 ZMYND11 ZMYND8 ZNF10 ZNF207 ZNF219 ZNF226 ZNF232 ZNF235 ZNF24 ZNF248 ZNF254 ZNF260 ZNF280D ZNF283 ZNF3 ZNF331 ZNF333 ZNF384 ZNF397 ZNF410 ZNF415 ZNF419 ZNF43 ZNF439 ZNF446 ZNF449 ZNF483 ZNF486 ZNF506 ZNF511 ZNF513 ZNF519 ZNF532 ZNF544 ZNF559 ZNF571 ZNF576 ZNF580 ZNF586 ZNF606 ZNF626 ZNF638 ZNF652 ZNF655 ZNF675 ZNF706 ZNF717 ZNF724 ZNF726 ZNF768 ZNF771 ZNF774 ZNF783 ZNF785 ZNF789 ZNF816 ZNF83 ZNF837 ZNF843 ZNF875 ZNG1A ZNG1B ZNG1E ZNRF1 ZRSR2 ZSCAN18 ZSCAN2 ZSCAN20 ZXDC

Column: mmc6.xlsx-Sheet1-Table_S6_Cancer-related_genes_identified_through_PubMed_literature_research
Genes (244): ABCC5 ACIN1 ACOT9 AFDN AFMID AGAP3 AIMP2 AKAP17A AKIP1 ALAS1 ANAPC10 ANKHD1 APBB2 APLP2 APP ARAP1 ASPH ATP5F1C ATXN2 AURKA AURKB AXIN1 BAX BCL2L12 BCLAF1 BCOR BIRC5 BNIP1 BRD8 BRD9 CABIN1 CADM1 CALD1 CARM1 CASP1 CAST CCNB1IP1 CD164 CDC25B CEP78 CEP95 CHD1L CHEK2 CKLF CLK2 CLTA CMTM7 COL6A3 COMMD4 COPS7A CPEB2 CRAT CSDE1 CSNK1G3 CTNNB1 CTTN CXADR CXCR4 DBF4B DDX5 DGUOK DHX32 DMKN DNM2 DOCK7 DYNLL1 ECHDC1 EEF1D EHBP1 ELP2 ENOSF1 ERBB2 ERCC1 ERP29 ESCO2 EZH2 FILIP1 FKBP5 FLNA FMR1 FN1 GK GNAS GSK3B HDAC7 HIF1A HNRNPA1 HNRNPA2B1 HNRNPAB HNRNPC HNRNPM IFI44 IKBKG IL1R1 IL1RAP IL32 INF2 ING4 INO80E ITGA6 ITGB4 ITPRID2 IVNS1ABP KANSL3 KIF13A LDAF1 LDHA LTAP1 LTBP1 MADD MANBAL MAP2K7 MAPDA MAPK11 MAPK9 MARK3 MATR3 MBP MECOM MELK MGRN1 MID1 MKNK1 MKNK2 MLH3 MR1 MRPL33 MRPL55 MTMR14 MUTYH MXD3 MYL6 NACA NAP1L4 NCAM1 NCOR2 NDUFA13 NDUFAF6 NFIX NME1 NME2 NPRL3 NRP1 NTAN1 NUBP2 NUMA1 NUMB OS9 OSBPL3 OSBPL9 P2RX5 PABIR2 PACSIN2 PARD3 PBX3 PCBP2 PCM1 PCNT PEA15 PFKM PHKG2 PIGQ PIP5K1A PIP5K1C PKM PLEC PML POLB PPHLN1 PPIE PRMT2 PRRC2B PRRX1 PSMG1 PTPA RAP1B RASSF1 RBCK1 RBM39 RBM4 RBM41 RBM6 RCC1 RHBDF1 RHOC RHOT1 RNF10 RPAIN RPL22L1 RPS24 RSRC2 RTN4 RUBCN SEC16A SETD4 SETX SGCE SIN3B SKA2 SLC25A26 SLC2A11 SMARCC2 SMN1 SMN2 SPP1 SPTAN1 SRSF1 SRSF7 SSBP3 SSH1 STARD3NL STAT6 STK25 STRAP STX16 SUMO1 TAF1C TANK TFPI THEM4 THYN1 TIAL1 TJP1 TNIP1 TOP3B TPD52L1 TPD52L2 TPM1 TPM2 U2AF1L4 UBAP2L UBE2V1 UBTF UGP2 UQCC1 UROS USP33 USP4 VEGFA VHL WDR45 YBX3 ZNF207 ZNF638

Column: mmc6.xlsx-Sheet1-Unnamed_1
Genes (244): ABCC5 ACIN1 ACOT9 AFDN AFMID AGAP3 AIMP2 AKAP17A AKIP1 ALAS1 ANAPC10 ANKHD1 APBB2 APLP2 APP ARAP1 ASPH ATP5F1C ATXN2 AURKA AURKB AXIN1 BAX BCL2L12 BCLAF1 BCOR BIRC5 BNIP1 BRD8 BRD9 CABIN1 CADM1 CALD1 CARM1 CASP1 CAST CCNB1IP1 CD164 CDC25B CEP78 CEP95 CHD1L CHEK2 CKLF CLK2 CLTA CMTM7 COL6A3 COMMD4 COPS7A CPEB2 CRAT CSDE1 CSNK1G3 CTNNB1 CTTN CXADR CXCR4 DBF4B DDX5 DGUOK DHX32 DMKN DNM2 DOCK7 DYNLL1 ECHDC1 EEF1D EHBP1 ELP2 ENOSF1 ERBB2 ERCC1 ERP29 ESCO2 EZH2 FILIP1 FKBP5 FLNA FMR1 FN1 GK GNAS GSK3B HDAC7 HIF1A HNRNPA1 HNRNPA2B1 HNRNPAB HNRNPC HNRNPM IFI44 IKBKG IL1R1 IL1RAP IL32 INF2 ING4 INO80E ITGA6 ITGB4 ITPRID2 IVNS1ABP KANSL3 KIF13A LDAF1 LDHA LTAP1 LTBP1 MADD MANBAL MAP2K7 MAPDA MAPK11 MAPK9 MARK3 MATR3 MBP MECOM MELK MGRN1 MID1 MKNK1 MKNK2 MLH3 MR1 MRPL33 MRPL55 MTMR14 MUTYH MXD3 MYL6 NACA NAP1L4 NCAM1 NCOR2 NDUFA13 NDUFAF6 NFIX NME1 NME2 NPRL3 NRP1 NTAN1 NUBP2 NUMA1 NUMB OS9 OSBPL3 OSBPL9 P2RX5 PABIR2 PACSIN2 PARD3 PBX3 PCBP2 PCM1 PCNT PEA15 PFKM PHKG2 PIGQ PIP5K1A PIP5K1C PKM PLEC PML POLB PPHLN1 PPIE PRMT2 PRRX1 PSMG1 PTPA RAP1B RASSF1 RBCK1 RBM39 RBM4 RBM41 RBM6 RCC1 RHBDF1 RHOC RHOT1 RNF10 RPAIN RPL22L1 RPS24 RSRC2 RTN4 RUBCN SEC16A SETD4 SETX SGCE SIN3B SKA2 SLC25A26 SLC2A11 SMARCC2 SMN1 SMN2 SPP1 SPTAN1 SRSF1 SRSF7 SSBP3 SSH1 STARD3NL STAT6 STK25 STRAP STX16 SUMO1 TAF1C TAFAZZIN TANK TFPI THEM4 THYN1 TIAL1 TJP1 TNIP1 TOP3B TPD52L1 TPD52L2 TPM1 TPM2 U2AF1L4 UBAP2L UBE2V1 UBTF UGP2 UQCC1 UROS USP33 USP4 VEGFA VHL WDR45 YBX3 ZNF207 ZNF638

Column: mmc7.xlsx-Sheet1-Unnamed_1
Genes (82): A1CF ASCC1 CPEB3 CPEB4 CSDC2 CSTF2T DHX57 ELAVL2 ENOX1 GAPDH HDLBP HNRNPF HNRNPH3 HTATSF1 IGF2BP2 KIN LARP4B LEMD3 LENG9 LSM1 MBNL2 MEX3D MKRN1 NAA38 NONO NOVA2 NSUN6 PABPC1L PARP12 PARP14 PCBP1 PCBP3 PDCD11 PNPT1 POLR2G PPARGC1B PPIE PPIL4 PPP1R10 PPRC1 PSPC1 PTBP2 PUF60 PUM1 PUM2 RAVER2 RBM12 RBM17 RBM25 RBM28 RBM43 RBM44 RBM45 RBM6 RBMXL1 RBPMS RCAN2 SART3 SFMBT2 SNRPC SPEN SRRM1 SYNJ2 THUMPD2 TIA1 TIAL1 TIPARP TMEM63A TNRC6A TRA2A TRNAU1AP UNK UPF1 UPF3B YBX1 ZC3H18 ZC3HAV1L ZCCHC17 ZFP36 ZFP36L2 ZFR ZNF638
